Gene lists read by software from the paper's tables and supplementary files (Rummagene). Names were converted to human gene symbols, whatever the organism studied; row order is not kept.

Genes (23): ACTA1 ACTA2 ACTG2 ADAM8 ANXA2 APOA4 CKS2 CLEC18A CNN1 DES FASN FLNC GCK GRAMD2B LIPG MYH11 MYL9 PHGDH S1PR3 SPP1 THBS1 THY1 ZCCHC8
Column: 41598_2019_53377_MOESM2_ESM.xlsx-Supplementary_Table_S4-Unnamed_1
Caption: Dataset

Genes (115): ACACA ACSS2 ACTA1 ACTA2 ACTG2 ADAMTS1 AKR1C1 ANKRD13C ANXA2 APOA4 ARRDC3 ARRDC4 BTG3 C1QB C1orf21 CA12 CA3 CCN2 CNN1 COL6A5 CXCL10 CXCL13 CXCL2 CYP1A1 CYP7A1 DCPS DES DNAJC12 DPEP1 ELF3 EREG ETNPPL FADS1 FASN FCN2 FGB FILIP1L FKBP5 FLNC FMO2 FOSL2 GCK GLUL GOLM1 H1-3 HBB HMGCR HMGCS1 HMGCS2 ID4 IGFBP1 INHBA INSIG1 ITIH3 JUNB KRT18 LBP LRRN3 LUZP2 MAP1B MID1IP1 MMP7 MOXD1 MYD88 MYH11 MYL9 NFKBIA NOCT NR0B2 OGDHL OTOP3 PALLD PFKFB3 PHGDH PI15 PIPOX PLP1 PON3 PPM1L PPP1R3B RBP5 RHOBTB3 RND1 RNF43 S100A12 S1PR3 SAA1 SCD SCGB1A1 SDS SERPINE1 SFRP5 SLC25A25 SLC25A47 SLC7A2 SOCS2 SPP1 SQLE SYNM SYNPO2 TAGLN TCN1 TECTB TG THBS1 THY1 TNFAIP3 TNFSF14 TPM2 TSKU UBC UNC5D VNN1 ZBED3 ZPR1
Column: 41598_2019_53377_MOESM2_ESM.xlsx-Supplementary_Table_S6-Unnamed_2
Caption: Dataset

Genes (24): ACTA1 ACTA2 ACTG2 ADAM8 ANXA2 APOA4 CKS2 CLEC18A CNN1 DES FASN FGG FLNC GCK GRAMD2B LIPG MYH11 MYL9 PHGDH S1PR3 SPP1 THBS1 THY1 ZCCHC8
Column: 41598_2019_Article_53377.nxml--Gene
Caption: pigs and four BFL pigs, were sequenced from the liver tissue using Illumina HiSeq. **2**  Twenty-eight well-annotated DEGs in the livers of Landrace pigs with higher and lower fat depositionZCCHC8THBS1SPP1S1PR3PHGDHMYL9LIPGGRAMD3GCKFLNCENSSSCG00000020978FGGDESCYP2J34CNN1CKS2CD90APOA4ANXA2ADAM8ACTG2ACTA1NOR-1MYH11FASNSEC. 14L2CLEC18AACTA2

Paper: PMC6856533
